Paper: PMC11989529
Gene lists read by software from the paper's tables and supplementary files (Rummagene). Names were converted to human gene symbols, whatever the organism studied; row order is not kept.

Column: ijms-26-03249.nxml-Table_4-Gene
Genes (15): CLEC1A, CTLA4, PTPN2, INS, C1QTNF6, PTPN22, IL27, GLIS3, CLEC16A, BACH2, UBASH3A, IFIH1, TYK2, IL2RA, ERBB3
